Paper: PMC5929421 (part 2 of 5)
Source: Rummagene, which extracts columns of genes from supplementary tables. Genes are given as human symbols even where the study used another organism, and not in the table's order.

Column: oncotarget-09-19730-s005.xlsx-Primary_vs_Immortalized-gene
Caption: DEGs identified across the model stages (Figure 3A, Table 1, Supplementary Tables 1 and **4**)
Genes (1879): A2M, AAMDC, AARD, ABCA1, ABCA2, ABCB1, ABCC2, ABCC9, ABHD12B, ABHD14B, ABHD17C, ABHD2, ABI3, ABI3BP, ABL2, ABLIM1, ACADSB, ACE, ACKR3, ACKR4, ACO1, ACOT11, ACOT7, ACOX2, ACP3, ACP5, ACSL5, ACSM5, ACTA2, ACTB, ACTC1, ACTG1, ACTG2, ACTR3C, ACVRL1, ADA2, ADAM10, ADAM12, ADAM17, ADAM19, ADAM23, ADAM8, ADAM9, ADAMTS12, ADAMTS14, ADAMTS2, ADAMTS5, ADAMTSL1, ADCY4, ADGRD1, ADGRE1, ADGRF3, ADGRF4, ADGRG6, ADH1B, ADORA2A, ADORA2B, ADPRH, ADRA1B, ADRB2, AEBP1, AFF3, AGA, AGPAT4, AGT, AGTR1, AHR, AIM2, AIMP2, AK4, AKAP12, AKNAD1, AKR1B1, AKR1C1, AKR1C2, AKR1C3, AKR1E2, ALDH1A1, ALDH1A2, ALDOC, ALMS1, ALYREF, AMOTL1, AMPD3, AMPH, ANG, ANGPTL2, ANGPTL4, ANK2, ANKFN1, ANKRD1, ANKRD18A, ANKRD29, ANKRD45, ANO2, ANO3, ANPEP, ANTXR2, ANXA1, ANXA3, AOPEP, AOX1, AP1AR, AP1S2, APBA2, APBB1IP, APCDD1, APCDD1L, APLP1, APOBEC3G, APOD, APOL1, APOL2, APOL3, APOL6, ARG2, ARHGAP21, ARHGAP44, ARHGDIB, ARHGEF28, ARHGEF35, ARHGEF4, ARID5A, ARID5B, ARL4C, ARLN, ARPP19, ARRB1, ARRDC4, ARSB, ASB5, ASPHD2, ASS1, ASTN2, ATAD3B, ATF3, ATF7IP2, ATOH8, ATP10A, ATP2B1, ATP6V1B2, ATP7B, AVPI1, AZIN2, B3GALT2, B3GNT5, B3GNT8, B4GALNT1, B4GAT1, B9D1, BAALC, BACE2, BACH1, BAIAP2L2, BAMBI, BATF2, BCAT2, BCHE, BCL2A1, BCL7C, BCS1L, BDKRB1, BDKRB2, BDNF, BEND7, BEX1, BEX2, BEX4, BFSP1, BGN, BIRC2, BIRC3, BLM, BMAL2, BMP2, BMPER, BMPR1A, BNC2, BNIP3, BNIP3L, BOK, BRINP1, BRINP3, BST1, BST2, BTG2, BTN2A2, BTN3A1, BTN3A2, BTN3A3, BTRC, C10orf105, C14orf132, C16orf95, C17orf107, C17orf58, C1QTNF1, C1QTNF5, C1R, C1RL, C1orf115, C1orf198, C21orf91, C3, C3AR1, C3orf70, C4A, C5orf63, C6orf141, C9orf40, CA11, CA12, CA13, CA9, CABCOCO1, CABLES1, CABYR, CACNA1A, CACNA2D3, CACUL1, CACYBP, CADM1, CADM4, CADPS2, CALB1, CAMK1G, CAMK2N2, CAMK4, CAMTA2, CAND2, CAPG, CARD16, CARD9, CASP1, CASP10, CAVIN1, CAVIN3, CBS, CCBE1, CCDC102B, CCDC152, CCDC158, CCDC167, CCDC180, CCDC34, CCDC69, CCDC7, CCDC8, CCDC80, CCDC81, CCDC85A, CCIN, CCL11, CCL2, CCL20, CCL28, CCL5, CCL7, CCN2, CCN4, CCNA2, CCNB1, CCNE1, CCNG2, CD101, CD109, CD14, CD24, CD274, CD300LG, CD33, CD36, CD55, CD68, CD82, CD83, CDA, CDC20, CDC42EP1, CDCA3, CDCA7, CDH13, CDH18, CDH2, CDH6, CDIN1, CDIP1, CDK18, CDK2AP2, CDKN1C, CDKN2A, CDKN2B, CDON, CDR2L, CDX1, CEBPB, CELF2, CENPF, CENPM, CEP131, CEP152, CEP83, CERS1, CERS2, CFAP69, CFB, CFH, CFLAR, CGNL1, CGREF1, CH25H, CHAC1, CHAC2, CHRD, CHST2, CIB2, CKB, CLCA2, CLCN3, CLCN6, CLDN1, CLDN11, CLEC3B, CLGN, CLIC2, CLIC3, CLMP, CLSTN2, CLSTN3, CLU, CLUL1, CMC2, CMKLR1, CMKLR2, CNIH3, CNN1, CNNM2, CNTN3, COBLL1, COL11A1, COL12A1, COL14A1, COL15A1, COL16A1, COL1A1, COL21A1, COL4A1, COL4A2, COL4A6, COL5A1, COL5A3, COL8A1, COL8A2, COLGALT2, COMP, CORIN, COX17, COX7A1, COXFA4L3, CPA4, CPA5, CPE, CPED1, CPLANE1, CPM, CPNE8, CPPED1, CPXM1, CPXM2, CRABP2, CREB5, CREBRF, CREG1, CRIP1, CRISPLD2, CRLF1, CRYAB, CRYBG3, CRYM, CSDC2, CSF1, CSF2, CSF3, CSGALNACT1, CSMD1, CSMD2, CSRP2, CST6, CTHRC1, CTNS, CTSB, CTSC, CTSH, CTSK, CTSL, CTSS, CUZD1, CXCL1, CXCL10, CXCL11, CXCL16, CXCL2, CXCL3, CXCL5, CXCL6, CXCL8, CYGB, CYLD, CYP27B1, CYP2E1, CYP2J2, CYP39A1, CYP3A7, CYP51A1, CYP7B1, DAAM2, DAB1, DACT1, DAPK2, DAZL, DBF4B, DBN1, DCAF15, DCAKD, DCLK1, DDAH2, DDIT4, DDIT4L, DDO, DDR1, DDR2, DDX39A, DDX6, DDX60, DDX60L, DEDD2, DENND10, DENND2A, DENND2D, DEPDC7, DEPP1, DERL3, DES, DGAT2, DGCR6, DGKI, DHCR7, DHRS3, DHRS7, DHX32, DHX34, DHX58, DIRAS1, DLL4, DLX1, DMC1, DMD, DMRTA1, DNAAF19, DNAH11, DNAJA4, DNAJB4, DNAJC22, DNAJC6, DNER, DOC2A, DOCK2, DOCK4, DOK3, DPF3, DPP4, DPYSL3, DRAM1, DRC10, DROSHA, DTNA, DTX3L, DUSP1, DUSP10, DUSP2, DUSP4, DUSP5, DYNLL1, DYRK3, E2F7, E2F8, ECE1, ECHDC3, EDEM2, EDIL3, EDN1, EEF1A2, EEIG1, EEPD1, EFHD1, EFNA5, EFNB1, EFNB2, EFNB3, EGF, EGFL6, EGFLAM, EGR1, EGR2, EHD2, EHD3, EHF, EIF2AK2, EIF4B, EIF4E3, EIF4EBP3, ELF1, ELF3, ELK3, ELL2, ELN, ELOVL7, EMC10, EMILIN2, EML1, ENPP2, EPB41L3, EPDR1, EPG5, EPHA5, EPHB1, EPHB2, EPHB3, EPHB4, EPHX4, EPSTI1, ERAP1, EREG, ERMP1, ERN1, ESM1, ESPNL, ETS2, ETV1, ETV7, EVA1A, EVC, EVC2, EXO5, EXOC6, EYA4, EZR, F10, F2R, F2RL1, F3, FAAH, FAAP100, FABP3, FABP5, FADS1, FADS2, FAIM, FAM131A, FAM131B, FAM171A1, FAM174B, FAM180A, FAM187A, FAM20A, FAM222A, FAM43B, FAT1, FAT4, FBF1, FBLN2, FBN1, FBN2, FBRSL1, FBXL17, FBXO32, FCGR2A, FCMR, FCRLA, FERMT2, FES, FEZ2, FGD4, FGF11, FGF20, FGF5, FGF7, FGFRL1, FHIP1A, FHL1, FHL2, FHOD3, FILIP1, FKBP5, FLNA, FLNB, FLNC, FLOT1, FLVCR2, FMN2, FMNL1, FMO1, FMOD, FN1, FNDC10, FNIP1, FOXF1, FOXL1, FOXL2, FOXL2NB, FOXO1, FOXP2, FOXQ1, FRAS1, FRAT1, FRAT2, FST, FSTL3, FTH1, FUT4, FYN, GABARAPL1, GABRP, GADD45B, GAL, GALNT16, GALNT18, GANAB, GAREM2, GAS2L1, GAS7, GASK1B, GBA1, GBGT1, GBP2, GBP4, GCAT, GCC2, GCH1, GCLC, GCNT2, GCNT3, GCOM1, GDA, GDAP1, GDF5, GDF6, GEM, GEN1, GFOD1, GFPT2, GFRA1, GGACT, GGT5, GHDC, GIMAP2, GIPC2, GJA3, GK, GLB1, GLDN, GLI1, GLI2, GLIS3, GLRX, GLRX3, GLS, GM2A, GNAO1, GNPDA1, GOLGA8A, GPAT2, GPAT3, GPC6, GPD1L, GPM6B, GPR162, GPR17, GPR39, GPR4, GPRASP1, GPRC5B, GPX7, GREM2, GRIA1, GRIN2A, GRIN2D, GRK5, GRP, GSPT2, GSTM3, GSTM5, GSTO1, GTF2I, GTF2IRD2, GTPBP4, GUCY1A2, H2AX, HACD1, HACD2, HACD4, HAND2, HAS2, HCLS1, HDAC9, HELZ2, HENMT1, HEPACAM, HERC1, HERC2, HERC5, HERC6, HEXB, HGF, HHAT, HHEX, HHIPL1, HHLA1, HIVEP1, HIVEP2, HIVEP3, HK1, HLA-B, HLA-DMA, HLA-E, HLA-F, HMCN1, HMGA2, HMGB1, HMGCR, HMGCS1, HMGN2, HNMT, HOMER2, HOXA1, HOXD8, HPCAL1, HPDL, HPS1, HPSE, HPSE2, HR, HRAS, HRH1, HS1BP3, HS2ST1, HS3ST5, HSD11B1, HSD17B10, HSD17B2, HSD17B7, HSPA12A, HSPB1, HSPB2, HSPB3, HSPB6, HSPB7, HSPG2, HTR1B, HTR2B, HTRA3, HTT, HUNK, HVCN1, HYI, HYLS1, ICAM1, ID1, ID2, ID3, ID4, IDE, IDH1, IER3, IER5L, IFI16, IFI35, IFI44, IFI44L, IFI6, IFIH1, IFIT1, IFIT2, IFIT3, IFIT5, IFITM1, IFNAR2, IFT172, IGDCC4, IGF2, IGF2BP1, IGF2BP3, IGF2R, IGFBP2, IGFBP3, IGFL3, IHO1, IKZF5, IL11, IL12A, IL13RA2, IL17RE, IL18, IL18R1, IL19, IL1A, IL1B, IL1R1, IL1RN, IL24, IL27RA, IL32, IL4I1, IL6, IL6ST, INA, INHBA, INHBB, INHBE, INSIG1, INSYN1, INSYN2B, INTS6L, IPMK, IQCJ-SCHIP1, IQSEC1, IRAG1, IRAK2, IRAK3, IRF1, IRF2, IRF7, IRGQ, ISG20, ISLR, ISM1, ISYNA1, ITGA11, ITGA2, ITGA7, ITGA8, ITGB2, ITGB3, ITIH3, ITIH5, ITPR3, ITPRIP, ITPRIPL1, IVNS1ABP, JADE2, JAM2, JMJD7-PLA2G4B, JPH1, JPH2, JPT1, JUP, KALRN, KATNAL1, KCNAB2, KCNC4, KCNH1, KCNJ15, KCNJ2, KCNK1, KCNK2, KCNK6, KCNK9, KCNMA1, KCNMB2, KCNMB4, KCNN2, KCNS2, KCTD12, KCTD15, KDM6B, KHDRBS3, KIAA0040, KIAA0319L, KIAA0408, KIAA1217, KIAA1755, KIAA1958, KIF13B, KIF18B, KIF20A, KIF24, KIF5B, KIF7, KISS1, KLF10, KLF2, KLF3, KLF4, KLHL24, KLHL38, KLHL5, KPNA5, KREMEN1, KRT19, KRT34, KRT7, KRT8, KRT80, KRT81, KRTAP3-1, KYNU, LACC1, LAMA2, LAMA3, LAMB3, LAMC2, LAMP3, LAPTM5, LBH, LCE1F, LCE2A, LDAF1, LDB2, LDLR, LEF1, LGALS3BP, LHX9, LIF, LIMCH1, LIMD1, LIMD2, LIMS2, LIN7B, LIPA, LIPC, LIPG, LMCD1, LMNB1, LMO7, LMOD1, LOXL2, LOXL3, LOXL4, LPAR1, LPAR3, LPCAT3, LPIN1, LPXN, LRATD1, LRBA, LRIG1, LRIG3, LRP5, LRRC17, LRRC61, LRRC8A, LRRC8B, LRRC8C, LRRK2, LRRN3, LSP1, LSS, LTBP1, LTBP2, LURAP1L, LUZP1, LY6K, LY96, LYN, LYPD3, LYPD6, LYPD6B, LYST, LZTS1, MAB21L1, MACIR, MACROH2A2, MAF, MAFF, MALL, MAMDC2, MAMDC4, MAML3, MAN1A1, MAN2A1, MANEAL, MAP1B, MAP2, MAP3K5, MAP3K7CL, MAP3K8, MAP6, MAP6D1, MAPK13, MAPKBP1, MARCKSL1, MASP1, MATN3, MAZ, MBNL3, MBOAT1, MBOAT2, MCAM, MCM10, MCM3AP, MCOLN2, MCOLN3, MCTP1, MDFIC, MDK, MDN1, MECOM, MEDAG, MEGF10, MEGF6, METTL24, MEX3B, MFAP3L, MFAP5, MFGE8, MFHAS1, MFSD2A, MGAM, MGARP, MGAT5B, MGP, MIDN, MINDY2, MIS18BP1, MKX, MME, MMP1, MMP10, MMP14, MMP2, MMP3, MMP7, MOSPD1, MPP2, MPV17L, MRAS, MRPS21, MRTFB, MSANTD3-TMEFF1, MSC, MSLN, MSMO1, MSR1, MSRB2, MSX2, MT1E, MT1F, MT1X, MTHFR, MTMR1, MTSS1, MTUS1, MUC1, MX1, MX2, MXI1, MYBL1, MYBL2, MYCBP, MYH15, MYL9, MYO15B, MYO1D, MYO5B, MYO7B, MYOM3, MYOZ1, MYZAP, NAAA, NAALADL1, NACAD, NAGK, NAMPT, NBPF3, NCAM2, NCKAP5, NCOA7, NCR3LG1, NDN, NDRG1, NDRG2, NDUFAF3, NDUFC1, NEDD1, NEDD4, NEDD4L, NEDD9, NEFH, NEGR1, NEK3, NEU1, NEURL1B, NFASC, NFATC1, NFATC2, NFE2, NFE2L3, NFIL3, NFKB1, NFKB2, NFKBIA, NFKBIE, NFKBIZ, NGF, NHLRC1, NINJ1, NIPAL4, NIPSNAP3A, NLGN1, NLGN4Y, NLRP3, NMI, NMNAT2, NMRAL1, NOL4L, NOP16, NOTCH3, NOX4, NPAS2, NPC1, NPEPL1, NPIPB3, NPIPB5, NPR3, NPTXR, NR1H3, NR2C2AP, NR2F1, NR4A2, NR4A3, NREP, NSUN6, NSUN7, NT5DC1, NT5DC3, NT5E, NTMT1, NTN4, NTRK2, NUAK1, NUB1, NUDT11, NUDT19, NUF2, NXN, NXPH3, NXPH4, NYNRIN, OAS1, OAS2, OAS3, OASL, ODAD2, OLFM1, OLFM2, OLFM4, OLFML1, OLFML2A, OLFML3, OLR1, OPN3, ORAI3, OSBPL10, OSGIN2, OSMR, OSR2, OTUD3, OXCT2, OXTR, P2RX4, P2RX6, P3H2, P4HA1, P4HA3, PABPC5, PADI1, PAG1, PALM, PALM2AKAP2, PAMR1, PANX1, PAPSS2, PAQR5, PAQR8, PARP12, PARP14, PARP8, PARP9, PARPBP, PARVB, PATL2, PAWR, PAX8, PBX3, PC, PCDH7, PCDHB10, PCDHB13, PCDHB14, PCDHB2, PCDHB8, PCDHB9, PCDHGA10, PCDHGA12, PCDHGA6, PCDHGA7, PCDHGB1, PCDHGB4, PCDHGB6, PCDHGB7, PCDHGC3, PCGF5, PCNX2, PCSK5, PCSK6, PCSK7, PDCD4, PDCL3, PDE1C, PDE7B, PDE8B, PDGFA, PDGFRA, PDIA5, PDLIM4, PDLIM7, PDP2, PDPN, PDSS1, PDXP, PDZK1, PELI2, PEX14, PFKFB3, PFKP, PGA3, PGA4, PGM5, PHETA2, PHKA2, PHLDA1, PHLDB2, PHYHD1, PI3, PI4KA, PIANP, PID1, PILRB, PIM1, PIMREG, PITPNM1, PITPNM2, PITPNM3, PITX1, PITX2, PKD1, PKD1L1, PKIG, PKMYT1, PKN3, PLA2G4A, PLAAT3, PLAAT4, PLAC1, PLAC8, PLAT, PLAU, PLB1, PLCXD1, PLCXD3, PLD1, PLEKHG3, PLP2, PLPP2, PLPP4, PLSCR1, PLSCR4, PLXDC1, PLXNA3, PMAIP1, PMEPA1, PMP22, PNMA2, PNMA8A, PNPLA4, PNRC1, PODN, POGLUT3, POLR1G, POM121C, POPDC2, POSTN, POU2F2, PPARA, PPARG, PPDPF, PPIF, PPIP5K2, PPM1H, PPM1K, PPME1, PPP1R13L, PPP1R14A, PPP2R3B, PPP4R4, PRADC1, PRDM6, PRDM8, PRDX6, PRELP, PREX2, PRICKLE1, PRKAR2B, PRKCE, PRKD3, PRKDC, PRKG1, PROCR, PRPH2, PRPS1, PRRC2A, PRRG4, PRRX2, PRSS23, PRSS35, PRTFDC1, PRTG, PSG4, PSG5, PSG9, PSMB8, PSMB9, PSME1, PSME2, PTCH2, PTER, PTGDS, PTGES, PTGS1, PTGS2, PTH1R, PTPN3, PTPN4, PTPRB, PTPRH, PTPRN, PTS, PTX3, PXDC1, PXK, PYROXD2, QNG1, QPCT, QRICH2, QSOX1, RAB13, RAB18, RAB27B, RAB3IP, RAB40B, RAB6B, RAB9A, RAC2, RAD51, RADX, RAET1G, RALGPS2, RARRES2, RASA4, RASA4B, RASGRF2, RASGRP2, RASIP1, RASSF8, RBIS, RBM24, RBM34, RBMXL1, RBPMS, RBPMS2, RCAN1, RCAN3, RDH10, RDH11, REL, RELB, RETREG1, RFLNB, RGCC, RGN, RGS10, RGS11, RGS16, RGS17, RGS2, RGS20, RGS3, RGS7BP, RHBDF2, RHOBTB1, RHOJ, RICTOR, RIGI, RIPK2, RIPOR2, RIPOR3, RND3, RNF144B, RNF150, RNF157, RNF175, RNF182, RNF24, RNLS, ROBO2, ROBO3, ROBO4, ROGDI, ROR2, RPL26L1, RPS18, RPS6KA1, RREB1, RSAD2, RSBN1, RSPO3, RSU1, RTN4RL2, RTTN, RUFY3, RUNDC3B, RUNX3, RXFP1, S100A3, S100A4, SAMD1, SAMD11, SAMD5, SAMD8, SAMD9, SAMHD1, SAMTOR, SAPCD2, SASH1, SASS6, SAT1, SATB1, SATB2, SAV1, SAXO2, SBF2, SBSPON, SCAI, SCD, SCGB3A2, SCHIP1, SCIN, SCN1A, SCN2A, SCN3A, SCUBE2, SCUBE3, SDHAF3, SDK2, SEC16B, SEC23IP, SEC61A2, SECTM1, SEL1L3, SELENBP1, SELENOW, SEMA3A, SEMA3D, SEMA3F, SEMA6C, SEMA6D, SENP1, SENP7, SERP2, SERPINA1, SERPINB2, SERPINB9, SERPING1, SERPINH1, SERTAD1, SERTAD4, SETX, SFRP1, SFT2D2, SGCD, SGK1, SH2B3, SH2D1A, SH2D5, SH3BGR, SH3BGRL2, SH3BP5L, SH3PXD2B, SHC3, SHF, SHFL, SHISAL1, SHOX, SHOX2, SIK3, SIX2, SIX4, SKA3, SKI, SLC10A3, SLC11A1, SLC11A2, SLC14A1, SLC15A3, SLC16A4, SLC16A6, SLC18B1, SLC1A1, SLC1A2, SLC1A4, SLC1A7, SLC22A16, SLC22A4, SLC24A3, SLC25A16, SLC25A20, SLC25A4, SLC25A45, SLC27A4, SLC29A4, SLC2A12, SLC31A1, SLC35G2, SLC36A1, SLC37A2, SLC37A4, SLC38A11, SLC38A2, SLC38A4, SLC38A5, SLC39A14, SLC39A8, SLC40A1, SLC44A1, SLC46A3, SLC4A4, SLC6A15, SLC6A17, SLC7A2, SLC7A7, SLC7A8, SLC8B1, SLC9A9, SLCO2A1, SLCO4A1, SLFN5, SLIT2, SLIT3, SLITRK6, SMAD1, SMAD3, SMAD6, SMAD7, SMAD9, SMARCA4, SMCR8, SMG7, SMN1, SMO, SMOX, SMPDL3A, SMYD2, SNAP25, SNCA, SNCAIP, SNTB1, SNTG2, SNX10, SNX29, SOCS1, SOD2, SORBS2, SORCS1, SORL1, SP110, SPAG8, SPARC, SPATA13, SPATS2L, SPC24, SPDL1, SPDYE2, SPESP1, SPHKAP, SPIN2A, SPINT2, SPOCK1, SPOCK3, SPON2, SPOUT1, SPSB1, SQLE, SQOR, SQSTM1, SREBF1, SREBF2, SRPX2, SSC5D, ST3GAL1, ST3GAL6, ST6GALNAC3, ST6GALNAC5, STAC, STAG3, STARD10, STAT1, STC1, STEAP1B, STEAP2, STEEP1, STK32B, STMN2, STMN3, STOML1, STON1, STRA6, STRIP2, STS, STX1B, STXBP2, STXBP6, SUGCT, SULF2, SUSD2, SUSD5, SVEP1, SYBU, SYDE2, SYNE2, SYNGR3, SYPL2, SYT1, SYT14, SYT7, SYTL2, SYTL5, TACSTD2, TAFA3, TAGLN, TAP2, TAPBP, TAPBPL, TBC1D17, TBC1D19, TBC1D2, TBC1D8, TBCB, TCAF2, TCEA3, TCEAL3, TCF7L2, TCP11L2, TDRD7, TEC, TEK, TENT5C, TERT, TES, TEX29, TEX30, TFDP2, TFPI, TFPI2, TFR2, TGFB2, TGFBI, TGFBR3, TGIF1, TGM1, TGM2, THBS1, THBS2, THEMIS2, THNSL2, THSD4, TIFA, TIGD7, TIMM8B, TIMP1, TIMP4, TINAGL1, TLCD1, TLCD4, TLCD5, TLE1, TLN1, TLR3, TLR6, TM4SF1, TM4SF19, TM6SF1, TM6SF2, TM7SF2, TMEM106B, TMEM119, TMEM132A, TMEM140, TMEM143, TMEM150C, TMEM154, TMEM156, TMEM158, TMEM164, TMEM171, TMEM178B, TMEM201, TMEM25, TMEM26, TMEM47, TMEM51, TMEM52B, TMEM53, TMEM67, TMEM71, TMOD1, TMSB15A, TMT1B, TMTC2, TNFAIP2, TNFAIP3, TNFAIP6, TNFAIP8, TNFRSF10B, TNFRSF11B, TNFRSF19, TNFRSF1B, TNFRSF21, TNFSF4, TNFSF9, TNIP1, TNNT1, TNS1, TNS2, TOX2, TP53I11, TPCN1, TPD52L1, TPK1, TPM1, TPM2, TPST1, TRABD2A, TRAF1, TRAF2, TRAF3IP2, TRAF5, TRANK1, TRIB2, TRIB3, TRIM25, TRIM36, TRIM38, TRIM55, TRIM7, TRMT13, TRO, TRPA1, TRPC4, TRPC6, TRPV4, TSC22D1, TSKU, TSLP, TSPAN1, TSPAN11, TSPAN15, TSPAN2, TSPAN5, TSPOAP1, TSPYL5, TTC9, TTLL7, TUB, TUBA4A, TUBB2A, TUBB3, TUFT1, TUSC1, TVP23C-CDRT4, TXNIP, TYMP, UBE2L6, UCP2, UGT2B7, USP18, USP44, USP53, UST, VAMP8, VASH1, VASP, VAT1L, VCAN, VDR, VEGFA, VEPH1, VIM, VIT, VLDLR, VPS13D, VPS37C, VPS41, VPS45, VWA5A, VWCE, VWDE, WASF2, WBP1L, WBP2, WDR62, WFDC1, WIPI1, WIZ, WLS, WNK4, WNT10B, WNT2, WNT7B, WTAP, XAF1, XDH, XPC, XYLT1, YPEL2, YPEL4, YWHAH, ZBED6, ZBTB10, ZBTB46, ZBTB47, ZBTB7B, ZC3H12A, ZC3H12C, ZDHHC11, ZDHHC4, ZFHX2, ZFP3, ZFPM2, ZNF135, ZNF185, ZNF239, ZNF276, ZNF277, ZNF382, ZNF398, ZNF418, ZNF439, ZNF470, ZNF480, ZNF485, ZNF502, ZNF518B, ZNF544, ZNF608, ZNF626, ZNF630, ZNF662, ZNF671, ZNF695, ZNF718, ZNF730, ZNF736, ZNF738, ZNF778, ZNF793, ZP4, ZRANB1, ZSCAN18, ZSWIM5

Column: oncotarget-09-19730-s005.xlsx-Transformed_vs_Metastasizing-ENSGID
Caption: DEGs identified across the model stages (Figure 3A, Table 1, Supplementary Tables 1 and **4**)
Genes (917): ABCA2, ABHD16B, ABRACL, ACKR4, ACSBG1, ACSL3, ACTA2, ACTG2, ACTN2, ADAM12, ADAMTS14, ADAMTS4, ADAMTS5, ADAMTSL1, ADAMTSL4, ADCY4, ADGRA2, ADGRB2, ADGRG1, ADRA2A, ADRM1, AEBP1, AFF3, AGAP2, AIG1, AK4, AKR1A1, AKTIP, ALDH1A3, ALDH1L2, ALDH2, ALDH3B1, ALDOC, AMH, AMIGO1, AMOTL2, ANG, ANK2, ANKRD18A, ANKRD30B, ANKRD52, ANO7, ANO9, ANOS1, APH1B, APLP1, APOE, APOL1, APRT, AREG, ARHGAP27, ARHGAP28, ARHGEF6, ARMCX1, ARMCX3, ARMCX6, ARRDC4, ARSA, ARSJ, ARSK, ASB5, ASNS, ASS1, ATF3, ATF7IP2, ATOH8, ATP9A, AURKA, AURKC, B3GALNT1, B4GALNT4, B4GALT5, B4GALT6, BAIAP2, BBC3, BBS5, BCHE, BEND7, BGN, BHLHE40, BHLHE41, BNIP3, BNIP3L, BRCC3, BRD7, BTBD19, BTBD2, BTBD8, BTG2, BTN3A1, BTN3A2, BTN3A3, C11orf87, C17orf67, C1QL4, C1QTNF2, C1R, C1RL, C1orf115, C3AR1, C5, CA13, CA8, CA9, CABLES2, CACNA1A, CACNG4, CADM1, CADM3, CADPS2, CALCRL, CALHM5, CAMK2N1, CAMKK1, CARMIL2, CASP1, CASP10, CATSPER3, CCDC85A, CCHCR1, CCL2, CCNG1, CD109, CD163L1, CD70, CD82, CDA, CDH13, CDK10, CDK18, CDKN1A, CDKN2B, CDYL2, CEBPD, CELSR1, CELSR2, CENPI, CENPN, CENPS-CORT, CERKL, CFAP263, CFAP44, CFAP46, CFH, CGNL1, CHAC1, CHD9, CIAPIN1, CIDEB, CLEC2B, CLEC2D, CLEC3B, CLMB, CMIP, CNIH3, CNTN3, COCH, COL10A1, COL11A1, COL18A1, COL4A2, COL5A3, COL6A1, COL8A1, COL9A2, COLEC12, COMMD3-BMI1, COTL1, COXFA4L3, CPA4, CPE, CPQ, CPT1A, CPVL, CPXM1, CPXM2, CPZ, CRACD, CREB5, CRIP1, CSE1L, CSF2, CSF3, CSRNP3, CSRP2, CTH, CTSK, CTSS, CTU2, CXADR, CXCL2, CXCL8, CXXC5, CYB561, CYP1B1, CYP27A1, CYP2J2, CYP39A1, CYP51A1, DAAM2, DBP, DCAF7, DCLK2, DDIT4, DDX27, DEAF1, DENND2D, DEPP1, DGCR6, DHCR24, DHCR7, DHRS2, DHRS7, DIAPH2, DIDO1, DIO2, DIPK1A, DMTN, DNAJA2, DNAJC12, DNAJC22, DNAJC5, DNASE2, DNER, DNM1, DOCK11, DOCK6, DOK4, DPP4, DPY19L1, DPY19L3, DROSHA, DSEL, DTNA, DUSP1, DUSP19, DUSP4, DUSP7, E2F5, EBF1, EEF1A2, EFNA5, EGF, EGFL7, ELFN2, ELOVL4, ELOVL6, ELOVL7, EMB, EMC8, EML1, ENPP1, ENPP4, EPHA4, EPHB2, ERO1A, ESM1, ETNK2, ETV1, ETV7, EVI2A, EXTL2, EYA4, F2R, F2RL1, F2RL2, FABP3, FADS2, FAM162A, FAM162B, FAM216A, FAM222A, FAM229B, FAM81A, FANCA, FAS, FAXDC2, FBLN1, FBRSL1, FBXL16, FBXO32, FBXO39, FBXO6, FCGR2A, FDXR, FES, FEZ1, FHDC1, FHL1, FIBCD1, FIG4, FKBP5, FKBP7, FLNC, FMOD, FNDC10, FOXC2, FOXF1, FOXF2, FOXL1, FSTL3, FTL, FTO, GAB1, GALNT12, GALNT14, GALNT3, GARS1, GASK1B, GATA2, GBGT1, GBP2, GBX2, GCSH, GDF15, GDPD1, GID8, GIMAP2, GJA1, GLA, GMPR, GNA14, GNAO1, GPNMB, GPR137C, GPR37, GPRASP2, GPRASP3, GPX8, GRAMD1B, GRIP1, GSAP, GSE1, GSTK1, GUCY1A2, GXYLT2, GYPC, H2AC11, H2BC11, HCFC1R1, HEATR3, HEBP2, HECA, HECW1, HELZ2, HENMT1, HEXB, HGH1, HLA-B, HMGCR, HMGCS1, HMSD, HNRNPH1, HNRNPH2, HOXD13, HPDL, HPSE, HS3ST5, HSD11B1L, HSD17B7, HSPB8, HSPH1, HTRA3, ICAM1, ID1, ID2, ID3, IDH1, IDI1, IDS, IFI27L1, IFI30, IFITM2, IGF2, IGFBP2, IGFBP5, IGFBP7, IGSF3, IL12A, IL21R, IL6, INA, INHBA, INHBE, INSIG1, INTS6L, IP6K3, IPMK, IRX3, ITGA1, ITGA11, ITGA4, ITGB8, ITPKB, JAG1, JAM2, JPH2, KALRN, KCNK2, KCNN4, KCNT2, KCTD13, KCTD14, KDELR3, KIAA0408, KIAA1217, KIAA1549L, KIAA1671, KITLG, KLF10, KLF2, KLF9, KLHDC4, KLHL24, KRT18, KRT19, KRT34, KRT7, KRT8, KRT80, KRT81, LAMA1, LAMA5, LAMP3, LARGE1, LBH, LCA5, LDB2, LDLR, LEF1, LGALS9, LHX2, LHX9, LIF, LIN7A, LMBRD1, LMCD1, LONP2, LONRF1, LOX, LOXL4, LPAR1, LPAR6, LRCH2, LRFN4, LRIG1, LRIG3, LRRC17, LRRC61, LRRCC1, LRRN4CL, LRRTM2, LSM14B, LSS, LXN, LY96, LYPD1, MAGEH1, MAMDC4, MAN1A1, MAN1C1, MANEAL, MAP2, MAP3K7CL, MAPK11, MAPK13, MARCHF10, MARCHF4, MASP1, MBNL3, MCAM, MCOLN3, MCTP1, MDM2, ME1, MEAK7, MEF2C, MEGF6, MEST, METTL17, MGARP, MGAT4A, MGST2, MME, MMGT1, MMP1, MMP15, MMP3, MNMIP1, MNS1, MOCOS, MOCS3, MPZ, MRAP2, MRGBP, MSLN, MSMO1, MTARC2, MTCL3, MTG2, MTUS1, MUC1, MVB12B, MXI1, MYLIP, MYO1D, MYO5B, MYO7B, MYOCD, MYOZ3, MYPN, NAAA, NACC2, NCOR2, NCR3LG1, NDN, NDRG1, NEK7, NEO1, NFASC, NFE2L3, NFIB, NFXL1, NHERF2, NMNAT2, NNMT, NOTCH1, NPAS2, NPC1, NPC2, NPDC1, NPIPA7, NPIPB15, NPPA, NPTXR, NT5C2, NUAK2, NUP210, NUPR1, ODC1, OGDHL, OGFR, OGT, OLFML2B, OLFML3, OLR1, OPCML, ORAI3, OSGIN1, P3R3URF-PIK3R3, P4HA1, P4HA2, PAG1, PALM2AKAP2, PAM, PAN2, PAQR8, PARD6G, PARP8, PARVA, PCDH9, PCDHGB2, PCDHGB7, PDCD4, PDE4DIP, PDIA5, PDLIM4, PEX6, PFDN4, PFKFB4, PGAP4, PHACTR1, PIEZO1, PIR, PITX1, PIWIL4, PKD1L1, PKIA, PKIB, PKP3, PLAGL1, PLCL2, PLEKHG4B, PLEKHH2, PLEKHN1, PLPP1, PLS1, PLSCR4, PLXDC1, PLXNA2, PLXNC1, PNMA2, PNRC1, PODXL, PODXL2, POSTN, PPARG, PPDPF, PPFIA4, PPIAL4G, PPIC, PPIP5K2, PPM1H, PPP1R13B, PPP1R14B, PREX1, PRKCI, PRKCZ, PRKG1, PROS1, PRPF6, PRUNE2, PSD3, PSG2, PSG5, PSMA7, PSMB9, PTGFR, PTGFRN, PTGIR, PTGS2, PTPN1, PTPRB, PTPRE, PYROXD2, RAB30, RAB36, RAB40B, RAB4B, RAB6B, RAC2, RAD51B, RAE1, RARRES2, RASEF, RASGRP3, RBL2, RBM38, RBP4, RBPMS2, RDH5, RECK, REEP1, RELN, RGS17, RGS19, RGS4, RGS7, RGS9, RHOB, RNASE4, RNF114, RNF144A, RNF166, ROR1, RPGRIP1L, RPL13, RPL17-C18orf32, RPS21, RPS27L, RPS6KA4, RPS6KL1, RRAD, RTEL1, RTN1, RTN2, RTN4RL2, RUNX3, S100A4, S1PR1, SAMD10, SAPCD2, SAT1, SATB1, SCARF2, SCD, SCG2, SCN1B, SCN2A, SCN3A, SCN9A, SCPEP1, SEC16B, SEC31B, SEL1L3, SELENBP1, SELL, SEMA3D, SEMA5A, SEMA6B, SERPINB2, SH3BGRL, SH3BGRL2, SH3PXD2B, SH3RF1, SH3RF2, SHCBP1, SHOX2, SIM2, SIRPA, SKAP2, SLC12A7, SLC16A13, SLC16A4, SLC17A5, SLC18B1, SLC19A1, SLC20A2, SLC22A15, SLC2A12, SLC2A3, SLC2A4RG, SLC39A10, SLC39A8, SLC43A1, SLC44A3, SLC4A11, SLC67A1, SLC68A1, SLC6A17, SLC7A11, SLC7A8, SLC9A6, SLC9A8, SLC9A9, SLCO3A1, SLFN12L, SLIT2, SLIT3, SMIM8, SMPDL3A, SMPDL3B, SNAP25, SNPH, SNRPE, SOCS2, SOCS3, SORCS1, SORCS2, SOX5, SP140, SP6, SPAG4, SPATA2, SPATA33, SPG7, SPIRE2, SPP1, SPRY1, SPTLC3, SREBF1, SREBF2, SRPX, SRPX2, SSPN, SSTR1, ST6GAL2, ST6GALNAC5, STARD4, STAT4, STAT6, STAU1, STC1, STC2, STING1, STK32B, STMN3, STXBP2, SULF1, SUSD5, SYPL2, SYTL2, TAF1C, TAF4, TAGLN, TAMALIN, TBC1D8B, TBX2, TCAF2, TCEAL7, TCF25, TCP11L2, TENM2, TENT5B, TFAP2C, TGM2, THSD4, TIAM1, TLCD3B, TLE4, TLL1, TLN2, TLR1, TLR3, TLR6, TM4SF1, TMCC3, TMED7-TICAM2, TMEM108, TMEM119, TMEM135, TMEM154, TMEM187, TMEM229B, TMEM41B, TMEM45A, TMEM79, TMEM98, TMLHE, TMT1B, TMTC2, TNFAIP2, TNFAIP6, TNFAIP8, TNFRSF11A, TNFRSF11B, TNFRSF21, TNFSF13B, TNFSF9, TNK1, TNNT1, TOX, TP53INP1, TPD52L2, TRAM1L1, TRANK1, TRAPPC2B, TRAPPC2L, TRIB1, TRIB3, TRIM22, TRNP1, TRPM8, TSGA10, TSLP, TSPAN12, TSPAN18, TSPAN6, TTC39B, TTC9, TTLL7, TUBA1A, TUBB2B, TUBB3, TXNDC15, TYMP, UCKL1, UCP2, UGT8, UIMC1, UNC119B, USP10, USP28, USP44, UST, VAMP1, VAMP7, VEGFA, VIT, VLDLR, VPS9D1, VWA1, WFDC3, WIPI1, WNK4, XPO1, XPO6, YOD1, YPEL3, YTHDF1, ZBED3, ZBTB46, ZC3H18, ZC3H6, ZC4H2, ZFHX2, ZFYVE28, ZGPAT, ZMAT1, ZMIZ1, ZNF135, ZNF185, ZNF215, ZNF224, ZNF273, ZNF284, ZNF304, ZNF334, ZNF350, ZNF391, ZNF395, ZNF418, ZNF419, ZNF449, ZNF460, ZNF512B, ZNF528, ZNF547, ZNF549, ZNF567, ZNF600, ZNF608, ZNF610, ZNF671, ZNF713, ZNF766, ZNF772, ZNF773, ZNF808, ZNF814, ZNF836, ZNF841, ZNF853, ZNF880, ZNFX1, ZP3, ZSCAN18

Column: oncotarget-09-19730-s005.xlsx-Transformed_vs_Metastasizing-gene
Caption: DEGs identified across the model stages (Figure 3A, Table 1, Supplementary Tables 1 and **4**)
Genes (924): ABCA2, ABHD16B, ABRACL, ACKR4, ACSBG1, ACSL3, ACTA2, ACTG2, ACTN2, ADAM12, ADAMTS14, ADAMTS4, ADAMTS5, ADAMTSL1, ADAMTSL4, ADCY4, ADGRA2, ADGRB2, ADGRG1, ADRA2A, ADRM1, AEBP1, AFF3, AGAP2, AIG1, AK4, AKR1A1, AKTIP, ALDH1A3, ALDH1L2, ALDH2, ALDH3B1, ALDOC, AMH, AMIGO1, AMOTL2, ANG, ANK2, ANKRD18A, ANKRD30B, ANKRD52, ANO7, ANO9, ANOS1, APH1B, APLP1, APOE, APOL1, APRT, AREG, ARHGAP27, ARHGAP28, ARHGEF6, ARMCX1, ARMCX3, ARMCX6, ARRDC4, ARSA, ARSJ, ARSK, ASB5, ASNS, ASS1, ATF3, ATF7IP2, ATOH8, ATP9A, AURKA, AURKC, B3GALNT1, B4GALNT4, B4GALT5, B4GALT6, BAIAP2, BBC3, BBS5, BCHE, BEND7, BGN, BHLHE40, BHLHE41, BNIP3, BNIP3L, BRCC3, BRD7, BTBD19, BTBD2, BTBD8, BTG2, BTN3A1, BTN3A2, BTN3A3, C11orf87, C17orf67, C1QL4, C1QTNF2, C1R, C1RL, C1orf115, C3AR1, C5, CA13, CA8, CA9, CABLES2, CACNA1A, CACNG4, CADM1, CADM3, CADPS2, CALCRL, CALHM5, CAMK2N1, CAMKK1, CARMIL2, CASP1, CASP10, CATSPER3, CCDC85A, CCHCR1, CCL2, CCNG1, CD109, CD163L1, CD70, CD82, CDA, CDH13, CDK10, CDK18, CDKN1A, CDKN2B, CDYL2, CEBPD, CELSR1, CELSR2, CENPI, CENPN, CENPS-CORT, CERKL, CFAP263, CFAP44, CFAP46, CFB, CFH, CGNL1, CHAC1, CHD9, CIAPIN1, CIDEB, CLEC2B, CLEC2D, CLEC3B, CLMB, CMIP, CNIH3, CNTN3, COCH, COL10A1, COL11A1, COL18A1, COL4A2, COL5A3, COL6A1, COL8A1, COL9A2, COLEC12, COMMD3-BMI1, COTL1, COXFA4L3, CPA4, CPE, CPQ, CPT1A, CPVL, CPXM1, CPXM2, CPZ, CRACD, CREB5, CRIP1, CSE1L, CSF2, CSF3, CSRNP3, CSRP2, CTH, CTSK, CTSS, CTU2, CXADR, CXCL2, CXCL8, CXXC5, CYB561, CYP1B1, CYP27A1, CYP2J2, CYP39A1, CYP51A1, DAAM2, DBP, DCAF7, DCLK2, DDIT4, DDX27, DEAF1, DENND2D, DEPP1, DGCR6, DHCR24, DHCR7, DHRS2, DHRS7, DIAPH2, DIDO1, DIO2, DIPK1A, DMTN, DNAJA2, DNAJC12, DNAJC22, DNAJC5, DNASE2, DNER, DNM1, DOCK11, DOCK6, DOK4, DPP4, DPY19L1, DPY19L3, DROSHA, DSEL, DTNA, DUSP1, DUSP19, DUSP4, DUSP7, E2F5, EBF1, EEF1A2, EFNA5, EGF, EGFL7, ELFN2, ELOVL4, ELOVL6, ELOVL7, EMB, EMC8, EML1, ENPP1, ENPP4, EPHA4, EPHB2, ERO1A, ESM1, ETNK2, ETV1, ETV7, EVI2A, EXTL2, EYA4, F2R, F2RL1, F2RL2, FABP3, FADS2, FAM162A, FAM162B, FAM216A, FAM222A, FAM229B, FAM81A, FANCA, FAS, FAXDC2, FBLN1, FBRSL1, FBXL16, FBXO32, FBXO39, FBXO6, FCGR2A, FDXR, FES, FEZ1, FHDC1, FHL1, FIBCD1, FIG4, FKBP5, FKBP7, FLNC, FMOD, FNDC10, FOXC2, FOXF1, FOXF2, FOXL1, FSTL3, FTL, FTO, GAB1, GALNT12, GALNT14, GALNT3, GASK1B, GATA2, GBGT1, GBP2, GBX2, GCSH, GDF15, GDPD1, GID8, GIMAP2, GJA1, GLA, GMPR, GNA14, GNAO1, GPNMB, GPR137C, GPR37, GPRASP2, GPRASP3, GPX8, GRAMD1B, GREM1, GRIP1, GSAP, GSE1, GSTK1, GUCY1A2, GXYLT2, GYPC, H2AC11, H2BC11, HCFC1R1, HEATR3, HEBP2, HECA, HECW1, HELZ2, HENMT1, HEXB, HGH1, HLA-B, HLA-DMA, HLA-F, HMGCR, HMGCS1, HMSD, HNRNPH1, HNRNPH2, HOXD13, HPDL, HPSE, HS3ST5, HSD11B1L, HSD17B7, HSPB8, HSPH1, HTRA3, ICAM1, ID1, ID2, ID3, IDH1, IDI1, IDS, IER3, IFI27L1, IFI30, IFITM2, IGF2, IGFBP2, IGFBP5, IGFBP7, IGSF3, IL12A, IL21R, IL6, INA, INHBA, INHBE, INSIG1, INTS6L, IP6K3, IPMK, IRX3, ITGA1, ITGA11, ITGA4, ITGB8, ITPKB, JAG1, JAM2, JPH2, KALRN, KCNK2, KCNN4, KCNT2, KCTD13, KCTD14, KDELR3, KIAA0408, KIAA1217, KIAA1549L, KIAA1671, KITLG, KLF10, KLF2, KLF9, KLHDC4, KLHL24, KRT18, KRT19, KRT34, KRT7, KRT8, KRT80, KRT81, LAMA1, LAMA5, LAMP3, LARGE1, LBH, LCA5, LDB2, LDLR, LEF1, LGALS9, LHX2, LHX9, LIF, LIN7A, LMBRD1, LMCD1, LONP2, LONRF1, LOX, LOXL4, LPAR1, LPAR6, LRCH2, LRFN4, LRIG1, LRIG3, LRRC17, LRRC61, LRRCC1, LRRN4CL, LRRTM2, LSM14B, LSS, LXN, LY96, LYPD1, MAGEH1, MAMDC4, MAN1A1, MAN1C1, MANEAL, MAP2, MAP3K7CL, MAPK11, MAPK13, MASP1, MBNL3, MCAM, MCOLN3, MCTP1, MDM2, ME1, MEAK7, MEF2C, MEGF6, MEST, METTL17, MGARP, MGAT4A, MGST2, MICAL2, MICB, MME, MMGT1, MMP1, MMP15, MMP3, MNMIP1, MNS1, MOCOS, MOCS3, MPZ, MRAP2, MRGBP, MSANTD3-TMEFF1, MSLN, MSMO1, MTCL3, MTG2, MTUS1, MUC1, MVB12B, MXI1, MYLIP, MYO1D, MYO5B, MYO7B, MYOCD, MYOZ3, MYPN, NAAA, NACC2, NCOR2, NCR3LG1, NDN, NDRG1, NEK7, NEO1, NFASC, NFE2L3, NFIB, NFXL1, NHERF2, NMNAT2, NNMT, NOTCH1, NPAS2, NPC1, NPC2, NPDC1, NPIPA7, NPIPB15, NPPA, NPTXR, NT5C2, NUAK2, NUP210, NUPR1, ODC1, OGDHL, OGFR, OGT, OLFML2B, OLFML3, OLR1, OPCML, ORAI3, OSGIN1, P4HA1, P4HA2, PAG1, PALM2AKAP2, PAM, PAN2, PAQR8, PARD6G, PARP8, PARVA, PCDH9, PCDHGB2, PCDHGB7, PDCD4, PDE4DIP, PDIA5, PDLIM4, PEX6, PFDN4, PFKFB4, PGAP4, PGBD3, PHACTR1, PIEZO1, PIR, PITX1, PIWIL4, PKD1L1, PKIA, PKIB, PKP3, PLAGL1, PLCL2, PLEKHG4B, PLEKHH2, PLEKHN1, PLPP1, PLS1, PLSCR4, PLXDC1, PLXNA2, PLXNC1, PNMA2, PNRC1, PODXL, PODXL2, POSTN, PPARG, PPDPF, PPFIA4, PPIAL4G, PPIC, PPIP5K2, PPM1H, PPP1R13B, PPP1R14B, PREX1, PRKCI, PRKCZ, PRKG1, PROS1, PRPF6, PRUNE2, PSD3, PSG2, PSG5, PSMA7, PSMB9, PTGFR, PTGFRN, PTGIR, PTGS2, PTPN1, PTPRB, PTPRE, PYROXD2, RAB30, RAB36, RAB40B, RAB4B, RAB6B, RAC2, RAD51B, RAE1, RARRES2, RASEF, RASGRP3, RBL2, RBM38, RBP4, RBPMS2, RDH5, RECK, REEP1, RELN, RGS17, RGS19, RGS4, RGS7, RGS9, RHOB, RNASE4, RNF114, RNF144A, RNF166, ROR1, RPGRIP1L, RPL13, RPL17-C18orf32, RPS21, RPS27L, RPS6KA4, RPS6KL1, RRAD, RTEL1, RTN1, RTN2, RTN4RL2, RUNX3, S100A4, S1PR1, SAMD10, SAPCD2, SAT1, SATB1, SCARF2, SCD, SCG2, SCN1B, SCN2A, SCN3A, SCN9A, SCPEP1, SEC16B, SEC31B, SEL1L3, SELENBP1, SELL, SEMA3D, SEMA5A, SEMA6B, SERPINB2, SH3BGRL, SH3BGRL2, SH3PXD2B, SH3RF1, SH3RF2, SHCBP1, SHOX2, SIM2, SIRPA, SKAP2, SLC12A7, SLC16A13, SLC16A4, SLC17A5, SLC18B1, SLC19A1, SLC20A2, SLC22A15, SLC2A12, SLC2A3, SLC2A4RG, SLC39A10, SLC39A8, SLC43A1, SLC44A3, SLC4A11, SLC67A1, SLC68A1, SLC6A17, SLC7A11, SLC7A8, SLC9A6, SLC9A8, SLC9A9, SLCO3A1, SLFN12L, SLIT2, SLIT3, SMIM8, SMPDL3A, SMPDL3B, SNAP25, SNPH, SNRPE, SOCS2, SOCS3, SOD2, SORCS1, SORCS2, SOX5, SP140, SP6, SPAG4, SPATA2, SPATA33, SPG7, SPIRE2, SPP1, SPRY1, SPTLC3, SREBF1, SREBF2, SRPX, SRPX2, SSPN, SSTR1, ST6GAL2, ST6GALNAC5, STARD4, STAT4, STAT6, STAU1, STC1, STC2, STING1, STK32B, STMN3, STXBP2, SULF1, SUSD5, SYPL2, SYTL2, TAF1C, TAF4, TAGLN, TAMALIN, TBC1D8B, TBX2, TCAF2, TCEAL7, TCF19, TCF25, TCP11L2, TENM2, TENT5B, TFAP2C, TGM2, THSD4, TIAM1, TLCD3B, TLE4, TLL1, TLN2, TLR1, TLR3, TLR6, TM4SF1, TMCC3, TMED7-TICAM2, TMEM108, TMEM119, TMEM135, TMEM154, TMEM187, TMEM229B, TMEM41B, TMEM45A, TMEM79, TMEM98, TMLHE, TMT1B, TMTC2, TNFAIP2, TNFAIP6, TNFAIP8, TNFRSF11A, TNFRSF11B, TNFRSF21, TNFSF13B, TNFSF9, TNK1, TNNT1, TOX, TP53INP1, TPD52L2, TRAM1L1, TRANK1, TRAPPC2B, TRAPPC2L, TRIB1, TRIB3, TRIM22, TRNP1, TRPM8, TSGA10, TSLP, TSPAN12, TSPAN18, TSPAN6, TTC39B, TTC9, TTLL7, TUBA1A, TUBB2B, TUBB3, TXNDC15, TYMP, UCKL1, UCP2, UGT8, UIMC1, UNC119B, USP10, USP28, USP44, UST, VAMP1, VAMP7, VEGFA, VIT, VLDLR, VPS9D1, VWA1, WFDC3, WIPI1, WNK4, XPO1, XPO6, YOD1, YPEL3, YTHDF1, ZBED3, ZBTB46, ZC3H18, ZC3H6, ZC4H2, ZFHX2, ZFYVE28, ZGPAT, ZMAT1, ZMIZ1, ZNF117, ZNF135, ZNF185, ZNF215, ZNF224, ZNF273, ZNF284, ZNF304, ZNF334, ZNF350, ZNF391, ZNF395, ZNF418, ZNF419, ZNF449, ZNF460, ZNF512B, ZNF528, ZNF547, ZNF549, ZNF567, ZNF600, ZNF608, ZNF610, ZNF671, ZNF713, ZNF766, ZNF772, ZNF773, ZNF808, ZNF814, ZNF836, ZNF841, ZNF853, ZNF880, ZNFX1, ZP3, ZSCAN18
